Paper: PMC5789890 (part 3 of 4)
Gene lists read by software from the paper's tables and supplementary files (Rummagene). Names were converted to human gene symbols, whatever the organism studied; row order is not kept.

Column: 41598_2018_20287_MOESM5_ESM.xlsx-Supp_4f_Loading_v_Reloading-Gene_Symbol
Caption: each experimental condition compared to baseline, identified large alterations in DNA methylation profiles (Fig. **4A**)  Supplementary File 4 (SM5)
Genes (1801): AACS, ABCA3, ABCA5, ABCB1, ABCB8, ABCC3, ABCC5, ABCG4, ABHD16A, ABLIM1, ABLIM2, ABLIM3, ABR, ABTB2, ACACA, ACAP2, ACBD7, ACD, ACO1, ACOT4, ACOT7, ACOXL, ACSL6, ACTA1, ACTN1, ADA, ADAM19, ADAM32, ADAMTS13, ADAMTS17, ADAMTS2, ADARB2, ADCY3, ADCY4, ADCY8, ADCY9, ADD3, ADGRA1, ADGRB1, ADGRB2, ADGRD1, ADGRG4, ADHFE1, ADIPOQ, ADIPOR2, ADIRF, ADM, ADSS1, AEBP1, AFF3, AFF4, AFP, AGAP1, AGAP3, AGBL2, AGER, AGPAT1, AGTR1, AKAP13, AKAP5, AKT2, ALDH1A2, ALDH7A1, ALDH8A1, ALG9, ALK, ALKAL1, ALPP, ALX3, ALX4, AMPD2, AMPH, ANGEL2, ANK1, ANKLE2, ANKRD1, ANKRD11, ANKRD13B, ANKRD30BL, ANKRD34A, ANKRD44, ANKRD54, ANKRD65, ANO1, ANO4, ANO6, ANTXRL, AOPEP, AP1M1, AP2A2, APBA1, APBA3, APBB2, APC2, APLF, APOA4, APOB, APP, AQP3, ARF4, ARFGAP2, ARFIP1, ARHGAP15, ARHGAP23, ARHGAP24, ARHGAP27, ARHGAP29, ARHGAP31, ARHGAP35, ARHGEF10L, ARHGEF11, ARHGEF16, ARHGEF17, ARHGEF25, ARHGEF3, ARHGEF4, ARHGEF7, ARID1A, ARID3A, ARID5B, ARMC5, ARMC8, ARMC9, ARSD, ARSF, ART3, ASAP2, ASB10, ASB16, ASCL1, ASGR1, ASH2L, ASPSCR1, ASTN2, ATF3, ATF6, ATF7, ATG16L1, ATG3, ATG4A, ATG9A, ATM, ATP10A, ATP11A, ATP2A2, ATP2A3, ATP5MC1, ATP6V1B1, ATP8A1, ATP8B4, ATP9B, ATXN1, ATXN10, ATXN3, ATXN7, ATXN7L1, ATXN7L3, B2M, B3GALNT2, BACE2, BACH2, BAGE4, BAHD1, BAIAP2L1, BANK1, BBOF1, BCAP29, BCAR1, BCAR3, BCL6, BCO2, BCORL1, BDKRB2, BEAN1, BEND3, BEST2, BICDL1, BIN3, BMPR1A, BOC, BORCS6, BPIFB1, BRD2, BRF1, BRSK2, BTN2A2, BTRC, C11orf21, C1GALT1, C1QTNF1, C1QTNF5, C1orf159, C1orf50, C1orf94, C20orf144, C22orf23, C3, C8orf88, CA2, CA7, CA9, CAB39L, CABP5, CACFD1, CACHD1, CACNA1A, CACNA1C, CACNA1H, CACNG1, CACNG4, CACTIN, CALB2, CALCB, CALCRL, CALY, CAMK2A, CAMK2D, CAMTA1, CAPG, CAPN2, CARS1, CAST, CASZ1, CATSPER2, CATSPERB, CBFA2T3, CBX5, CC2D1B, CCDC117, CCDC141, CCDC142, CCDC198, CCDC33, CCDC47, CCDC69, CCDC71, CCDC83, CCDC91, CCDC93, CCDC9B, CCHCR1, CCK, CCL16, CCM2, CCN1, CCN4, CCNA1, CCNF, CCNJ, CD247, CD2BP2, CD34, CD59, CD82, CDC25B, CDC34, CDC42BPB, CDC42EP5, CDC42SE2, CDH13, CDH3, CDH4, CDH7, CDH8, CDK15, CDK19, CDK6, CDKAL1, CDKN1A, CDRT15, CEBPB, CECR2, CELF5, CELSR1, CELSR3, CENPF, CENPI, CENPP, CENPV, CFAP221, CFAP46, CFAP47, CFAP57, CFAP74, CFAP77, CFL2, CHD2, CHD6, CHL1, CHLSN, CHMP5, CHN2, CHRM3, CHRNA5, CHST11, CHST15, CHST8, CIB1, CIDEC, CKAP4, CLC, CLDN11, CLDN18, CLIP2, CLK2, CLMB, CLSPN, CLVS1, CMIP, CMTM1, CMTM8, CNNM3, CNOT6L, CNTFR, CNTNAP4, CNTRL, CNTROB, COA1, COG2, COL10A1, COL1A2, COL23A1, COL26A1, COL27A1, COMMD5, COMMD9, COQ5, CORO1A, CORO1C, CORO2B, COX7A2, CPA6, CPE, CPEB1, CPED1, CPLANE1, CPLX1, CPNE1, CPNE8, CPQ, CPSF1, CPT1A, CPT1C, CPXM2, CPZ, CRACR2A, CREBBP, CREBRF, CRMP1, CRTC2, CSF1, CSK, CSMD2, CSMD3, CSNK1E, CSNK2B, CSPG4, CSRNP1, CST9L, CSTF3, CTBP1, CTBP2, CTCF, CTDP1, CTDSP2, CTNND2, CTTN, CUL4A, CUL7, CWF19L1, CXCL2, CXXC5, CYB5D2, CYB5R1, CYFIP2, CYP26C1, CYP2E1, CYP4V2, CYREN, DAB1, DAB2IP, DAGLB, DAPK2, DARS1, DCAF13, DCAF7, DCAF8L1, DCPH1, DDAH1, DDIAS, DDX21, DDX25, DDX39A, DDX49, DDX52, DDX60L, DENND2D, DENND5A, DEXI, DGAT1, DGCR2, DGKG, DGKH, DHH, DHRS7, DHTKD1, DHX40, DHX58, DHX8, DIAPH3, DIP2C, DIRAS1, DIS3L2, DISP3, DIXDC1, DKK3, DLGAP2, DLL4, DLX1, DMD, DMTN, DMXL2, DNAAF9, DNAH11, DNAH14, DNAH2, DNAH8, DNAJC15, DNHD1, DNM3, DNMT3A, DNTTIP2, DOK1, DPF1, DPH6, DPM1, DPP6, DPPA3, DPYD, DRC8, DTNA, DUOXA2, DUSP15, DUSP6, DUSP7, DYM, DYNC1LI2, DYNC2H1, DYRK4, DYSF, DZIP1, EAF1, EAF2, EBAG9, EBF3, ECSIT, EDIL3, EDN2, EEFSEC, EFCAB13, EFEMP2, EFHD1, EFNB1, EGR1, EGR3, EGR4, EHMT2, EID2, EID2B, EIF3D, EIPR1, ELAVL2, ELL, ELP3, EMID1, EML1, ENOX1, ENTPD1, ENTPD4, EPB41L5, EPC1, EPHA6, EPS8L3, ERC2, ERFE, ERICH1, ETNK2, ETV3, ETV5, EXOC2, EXOC4, EXPH5, EZH2, FAAH2, FADS3, FAM120C, FAM151A, FAM161B, FAM174C, FAM184A, FAM184B, FAM199X, FAM20C, FAM221A, FAM227A, FAM228A, FAM47A, FAM47C, FAM9C, FANCC, FANCD2OS, FASTK, FAT2, FAXC, FBRSL1, FBXL17, FBXL7, FBXO17, FBXO34, FBXO38, FBXW5, FBXW8, FCHSD2, FCMR, FDFT1, FECH, FER1L6, FERMT2, FGD5, FGF10, FGF18, FGFR1, FGFR2, FH, FHOD3, FILIP1L, FKTN, FLI1, FLVCR2, FMN2, FMNL1, FNBP1L, FNDC1, FOXN3, FOXP2, FOXRED2, FOXS1, FPGS, FRAS1, FREM2, FRMD6, FRMD8, FRY, FSTL5, FTCD, FTMT, FXYD6, FYN, FZD6, GABBR2, GABRA2, GABRQ, GAK, GALK1, GALNT14, GALNT15, GALNT17, GALNTL6, GAREM1, GAS7, GATA3, GATB, GBA3, GCLM, GCNT2, GDF1, GDPD1, GFOD2, GGCX, GGT1, GHRH, GIMAP1, GJA8, GJB6, GLDN, GLIS3, GMDS, GNA11, GNAI1, GNAI2, GNAO1, GNAQ, GNG12, GNG7, GNL3L, GNPNAT1, GNPTG, GNS, GOLGA1, GOLGA8M, GOLGB1, GOT1, GOT1L1, GOT2, GP5, GPATCH2, GPHN, GPI, GPR101, GPR12, GPR149, GPR158, GPR63, GPS2, GPX1, GRB10, GREB1, GREM2, GRHL3, GRIA2, GRID1, GRID2IP, GRIK4, GRM2, GRM3, GSTCD, GSTM2, GTF2A1, GTF2H1, GTPBP2, GUSB, GXYLT1, GYG1, H1-8, H2AJ, H3-5, H4C16, HACD3, HACD4, HAGH, HAPLN2, HBE1, HCN4, HDAC4, HDAC9, HEBP2, HELT, HES7, HFE, HHIPL1, HID1, HIKESHI, HIPK2, HIPK4, HIVEP1, HLA-C, HLA-DMB, HLA-DPB1, HLA-DQB1, HMBOX1, HMGB2, HMGN2, HNRNPH1, HOXB1, HOXC10, HOXC13, HOXD3, HPCAL1, HPSE, HRH1, HS3ST3B1, HS6ST3, HSD17B6, HSP90AA1, HSPA6, HSPD1, HTATSF1, HTRA4, HYAL2, HYDIN, IARS2, ICA1L, IFT52, IFT54, IFT81, IGBP1, IGF2BP3, IGFBP2, IGFN1, IL10RA, IL17C, IL19, IL21, IL31, IL5RA, INKA2, INMT, INPP4A, INPP4B, INPP5A, INSR, INSYN1, INSYN2A, INTS1, INTS15, INTS4, IQCK, IQGAP2, IQSEC1, IREB2, IRF2BP1, IRF2BP2, IRS2, IRX1, IRX4, ISL2, ISLR2, ITCH, ITFG1, ITFG2, ITGA3, ITGA4, ITGA6, ITIH5, ITLN1, ITPK1, IVD, JARID2, KALRN, KANSL1, KANSL1L, KAT6B, KATNA1, KAZN, KCNB2, KCNC3, KCNH2, KCNH7, KCNIP4, KCNJ12, KCNJ14, KCNJ6, KCNK13, KCNK2, KCNK3, KCNK7, KCNMA1, KCNQ1, KCNS3, KCP, KCTD1, KCTD13, KCTD15, KCTD17, KDM1A, KDM4A, KDM4B, KDM6B, KDSR, KHDC1, KHDRBS2, KIAA0232, KIAA0513, KIF13A, KIF1B, KIF3C, KIF9, KIFBP, KIFC1, KIRREL3, KITLG, KLB, KLC2, KLF10, KLF12, KLF5, KLHDC4, KLHL15, KLHL21, KLHL25, KLK5, KNDC1, KNSTRN, KRABD3, KREMEN1, KRT36, KRT73, KRT8, KRTAP19-1, KSR2, L3MBTL3, LAMA3, LAT, LCMT1, LCN10, LDAH, LEKR1, LGALS8, LGALSL, LGI3, LGR6, LHFPL2, LHFPL6, LHX4, LILRB1, LIMK1, LIMK2, LINGO1, LIPT1, LLGL2, LMO4, LMTK2, LNPK, LNX1, LPAR5, LPP, LRBA, LRCH4, LRIF1, LRIG1, LRP1B, LRP4, LRP5, LRP6, LRPAP1, LRRC27, LRRC8C, LRRC8D, LTBP1, LTBP4, LY6K, LYAR, M6PR, MAB21L4, MACF1, MACROD1, MACROH2A1, MAD1L1, MAD2L1, MAEA, MAFF, MAGEE1, MAGI1, MAGIX, MAGOH, MAMDC4, MAML3, MAN1B1, MAN1C1, MAN2A2, MAN2C1, MAP1LC3B2, MAP2, MAP3K6, MAP3K9, MAPK1, MAPK10, MAPK11, MAPK12, MAPK6, MAPK8IP1, MAPT, MARK3, MASP1, MASTL, MATCAP1, MBNL1, MC5R, MCC, MCF2L, MCHR1, MCOLN2, MCTP2, MDC1, MECOM, MED12L, MED13L, MED28, MEF2A, MEGF11, MEIS1, MEIS2, MEOX1, MERTK, MESD, MEST, METAP1D, METTL13, MFAP2, MFAP3L, MFSD12, MGAT5B, MGMT, MICAL3, MICB, MICU3, MIPOL1, MIS18BP1, MKLN1, MKRN2, MKS1, MMP13, MON1B, MORC2, MOXD1, MPC1, MPHOSPH6, MPRIP, MRPL43, MRPS25, MS4A8, MSH2, MSI2, MSL2, MSL3, MSX2, MTA1, MTCH1, MTCL1, MTCL2, MTFR1L, MTHFD1, MTHFD1L, MTHFD2L, MTR, MTRFR, MUC17, MXI1, MYADM, MYEOV, MYH11, MYH7B, MYL2, MYL5, MYL6B, MYL9, MYLIP, MYLK, MYO10, MYO16, MYO18B, MYO1D, MZF1, NAA60, NANOS2, NANOS3, NANP, NAPA, NARS1, NAXD, NBL1, NCALD, NCAM1, NCAPD3, NCAPG, NCAPH2, NCK1, NCMAP, NCOA6, NCOR2, NDEL1, NDRG4, NDST1, NDUFB8, NDUFC1, NDUFS1, NEFL, NEK11, NEK3, NEK7, NEK9, NEMP1, NETO2, NEU1, NEURL1, NFATC1, NFE2L1, NFIA, NFIX, NFKB2, NFU1, NGEF, NHS, NHSL1, NHSL2, NIPSNAP3A, NISCH, NKD2, NME5, NME7, NMNAT3, NOL10, NOL4L, NOL6, NPC2, NR1H3, NR2F6, NR3C1, NR4A1, NRG2, NRG3, NRIP2, NRP1, NRXN1, NSG1, NSMCE1, NT5DC3, NTM, NTPCR, NUB1, NUCB2, NUP160, NUP205, NUP85, NUP88, NUP98, NWD2, OARD1, OAZ1, OBSCN, OLIG1, OPA1, OPHN1, OPRD1, OPRM1, OR10G8, OR2W1, OR4K15, OR52E6, OR52R1, OR5M11, OR7E24, ORAI1, ORAI2, OSBPL10, OSER1, OSGIN2, OTOF, OTUD7B, OVOL1, P2RX1, P4HB, PA2G4, PABIR1, PABPC1, PABPC1L, PACS1, PACS2, PADI1, PADI3, PAFAH1B1, PALLD, PALM, PALMD, PALS1, PANK4, PARD3, PARL, PARP1, PARP4, PARVA, PATE3, PAX3, PAX9, PBLD, PBX1, PCBP4, PCCA, PCED1B, PCK2, PCNA, PCNT, PCSK6, PCSK7, PCYOX1L, PDE11A, PDE1C, PDE3A, PDE4B, PDE4D, PDE4DIP, PDE6B, PDE8B, PDGFC, PDHB, PDIA4, PDLIM2, PDZD2, PECAM1, PEG10, PELI2, PELP1, PENK, PERP, PET117, PEX1, PEX14, PEX5, PGBD1, PGS1, PHACTR3, PHF21B, PHF3, PHF5A, PHGDH, PHKB, PHLDA2, PHLPP1, PHLPP2, PI4KA, PIEZO2, PIF1, PIGH, PIK3AP1, PIK3R3, PIK3R5, PIK3R6, PIP4K2C, PITPNM3, PJA2, PKD1L1, PKD1L2, PKN2, PLA2G5, PLA2R1, PLCB1, PLCG1, PLCG2, PLCH2, PLCXD3, PLD2, PLEKHA5, PLEKHG4, PLEKHG6, PLEKHM1, PLG, PLXNA1, PLXNA4, PLXNB2, PLXNC1, PLXND1, PMAIP1, PML, PMPCA, POC1A, POC1B-GALNT4, POLD2, POLE, POM121L12, POMT1, POP4, POR, POT1, POU2AF1, POU2F2, PPA2, PPDPFL, PPFIBP2, PPIAL4E, PPL, PPM1L, PPM1M, PPP1R12A, PPP1R12B, PPP1R13B, PPP1R16B, PPP1R1A, PPP1R9B, PPP2R2A, PPP2R2B, PPP4R1, PPP6R2, PRAM1, PRDM15, PRDM16, PRDM2, PRDM5, PRELID3B, PRKAG2, PRKAR2B, PRKCE, PRKCH, PRKCSH, PRKCZ, PRKN, PRM1, PRMT3, PRMT8, PROKR2, PRPF31, PRPF39, PRR36, PRR5, PRRX1, PSAT1, PSD4, PSEN2, PSMD14, PSMD5, PTGDS, PTGER3, PTGES3L-AARSD1, PTGR2, PTH1R, PTK2, PTPN14, PTPN2, PTPRJ, PTPRN2, PTPRO, PTPRU, PUM1, PWP1, PWWP2A, PXN, PYROXD1, QTGAL, RAB15, RAB27A, RAB38, RAB3B, RAB3IL1, RAB3IP, RAB5B, RAB9A, RABGAP1L, RAD51B, RAD52, RAD54L, RAI1, RALB, RALYL, RAMP3, RAP1A, RAP1GAP2, RAPGEF1, RAPGEF3, RARB, RASA3, RASEF, RASGEF1C, RASSF1, RASSF3, RASSF4, RASSF5, RBBP7, RBFOX1, RBM12B, RBM19, RBM20, RBM39, RBMS1, RBP1, RCAN3, RCBTB1, RDH11, RDH12, RELT, RET, RETREG1, RETSAT, REXO1, RFFL, RFTN1, RFTN2, RFX3, RGL2, RGPD1, RGS12, RGS3, RGS6, RGS8, RGS9, RHBDF2, RHBDL2, RHOB, RHOH, RIF1, RIMBP2, RMDN3, RMND1, RNASEH2B, RNF144A, RNF145, RNF19A, RNF19B, RNF207, RNF213, RNF216, RNF217, RNGTT, ROBO2, ROPN1, ROPN1B, ROR1, RORA, RP1, RP1L1, RPAP3, RPGRIP1, RPL10A, RPL13A, RPL15, RPL23, RPL35A, RPP40, RPS4X, RPS6KA2, RPS6KA5, RPTOR, RPUSD1, RRAGA, RRAGD, RREB1, RRM2, RRN3, RRP12, RSPH14, RSPH4A, RUBCNL, RUNDC3A, RUNX1, RUVBL1, RWDD2B, RXRA, RYR2, S100B, S1PR2, SACK1G, SAMD4A, SAP30BP, SATB2, SAXO1, SAXO5, SCAF4, SCAND3, SCAPER, SCARA5, SCARB1, SCMH1, SCN10A, SCN3B, SCP2, SCRN1, SCYL3, SDCCAG8, SDF2L1, SDHA, SDK1, SDK2, SEC14L1, SEC23IP, SEC61A1, SELENOW, SEMA4A, SEMA5A, SEMA6A, SEMA7A, SENP1, SEPHS2, SERBP1, SERGEF, SERINC4, SERPINB2, SERPINB9, SERPINF2, SERPINH1, SERPINI2, SETD2, SF3A1, SFRP5, SGIP1, SGK3, SGPP1, SH2B3, SH3BGR, SH3BP4, SH3GL3, SH3KBP1, SH3RF1, SH3RF2, SH3RF3, SH3YL1, SHB, SHISA4, SHPK, SHROOM4, SIGLEC10, SIM2, SIMC1, SIN3A, SIPA1L3, SIT1, SKIDA1, SLA, SLAIN1, SLAMF8, SLC12A5, SLC12A6, SLC13A3, SLC16A2, SLC16A7, SLC1A4, SLC22A11, SLC22A31, SLC24A4, SLC25A21, SLC25A23, SLC25A26, SLC25A33, SLC25A46, SLC26A7, SLC2A4, SLC30A6, SLC35E3, SLC37A3, SLC38A5, SLC43A2, SLC43A3, SLC44A4, SLC45A1, SLC45A4, SLC47A1, SLC47A2, SLC4A5, SLC60A1, SLC66A3, SLC6A17, SLC6A18, SLC6A20, SLC7A5, SLC7A7, SLC8A2, SLC9A1, SLCO6A1, SLIT2, SLIT3, SLITRK4, SMARCB1, SMC1B, SMC4, SMIM11, SMUG1, SNAP29, SNCAIP, SNRNP27, SNX11, SNX2, SNX29, SNX33, SNX8, SOCS2, SOHLH2, SORBS3, SORCS2, SORL1, SOX14, SOX2, SOX30, SP110, SP6, SPACA9, SPAG17, SPAG6, SPAM1, SPATA13, SPDEF, SPECC1, SPECC1L, SPEF2, SPG7, SPHK1, SPHKAP, SPIDR, SPRED2, SPRY2, SPRYD3, SPSB2, SPTBN4, SREBF2, SSH1, SSH2, SSR3, SSTR3, ST18, ST3GAL3, STAC2, STAG1, STAMBPL1, STARD10, STARD5, STARD8, STAT6, STIM1, STK26, STK32B, STK32C, STK35, STOX2, STUM, STX4, STXBP4, SUN3, SUPT3H, SUPT6H, SVBP, SWSAP1, SWT1, SYCP2, SYDE1, SYDE2, SYNE1, SYPL2, SYT1, SYTL2, TAB2, TACC2, TADA2B, TAF4, TAFA1, TAFA5, TANGO6, TAP2, TBATA, TBC1D10C, TBC1D12, TBC1D2, TBC1D21, TBC1D22A, TBC1D24, TBC1D28, TBC1D4, TBCD, TBCEL, TBL1XR1, TBX1, TBX2, TBX22, TBXAS1, TCAIM, TCEA1, TCEAL5, TCF24, TCF25, TCF4, TCF7L2, TCHH, TCIRG1, TCP11L2, TEAD1, TEC, TEKT3, TEKT5, TELO2, TENM4, TENT4A, TERT, TES, TEX36, TEX9, TFAP2A, TFDP1, TFDP2, TFF1, TGDS, TGFB1, TGFB3, THADA, THBS2, THSD4, THSD7B, TIAM2, TINAGL1, TIPE1, TJP3, TKFC, TLE6, TLK1, TLR9, TM4SF4, TM6SF1, TMC1, TMC7, TMCO5A, TMED10, TMED7, TMEFF2, TMEM131L, TMEM170B, TMEM181, TMEM192, TMEM200A, TMEM201, TMEM213, TMEM38B, TMEM40, TMEM9, TMPRSS7, TMSB4Y, TNFRSF21, TNFRSF8, TNNI3, TNNT3, TNRC18, TNRC6A, TNRC6B, TNS4, TNXB, TOM1L2, TOP2B, TOPAZ1, TOX2, TP73, TPD52, TPH2, TPP1, TPTE2, TRA2A, TRA2B, TRAM1L1, TRAPPC2, TRAPPC2L, TRAPPC8, TRAPPC9, TRDMT1, TREML2, TRIM39-RPP21, TRIM65, TRIM7, TRIM71, TRIO, TRMT44, TRPC6, TRPC7, TRRAP, TRUB2, TSC2, TSHR, TSHZ1, TSLIG3A, TSPAN14, TSPAN17, TSPAN18, TSPAN3, TSPAN9, TSPYL2, TTC13, TTC24, TTC38, TTC6, TTC7A, TTLL6, TTYH1, TUBB3, TVP23C, TWSG1, TXNDC15, TYK2, UBA1, UBA52, UBAC1, UBAC2, UBE2D2, UBE2E2, UBE2G1, UBE2Q1, UBE2U, UBE2V2, UBR3, UBTF, UHRF2, ULK4, UMAD1, UNG, UNKL, UPF2, UPP1, UQCR11, URI1, USP10, USP17L7, USP31, USP4, USP47, USP48, UVRAG, VAPA, VBP1, VGLL4, VIL1, VIPR1, VPS13D, VPS35L, VPS52, VPS54, VPS9D1, VSIG2, VSIG8, VSTM4, VSX2, VWA3B, VWA8, VXN, WARS1, WDFY2, WDHD1, WDPCP, WDR25, WDR27, WDR37, WDR45B, WFS1, WNT11, WNT7B, WRN, WSCD1, WSCD2, WT1, WTAP, XKR8, XKR9, XPO6, XPR1, XXYLT1, YPEL1, YPEL5, YTHDF1, YTHDF2, YWHAZ, YY1, ZBED5, ZBTB16, ZBTB20, ZBTB43, ZBTB46, ZBTB48, ZBTB7B, ZCCHC14, ZDHHC14, ZDHHC18, ZEB1, ZEB2, ZFAND2B, ZFAND3, ZFP62, ZFP90, ZFPM2, ZFR, ZFY, ZFYVE21, ZFYVE27, ZFYVE28, ZGLP1, ZIC4, ZIC5, ZKSCAN2, ZKSCAN5, ZMAT3, ZMIZ1, ZNF141, ZNF148, ZNF197, ZNF337, ZNF345, ZNF347, ZNF365, ZNF416, ZNF423, ZNF439, ZNF451, ZNF487, ZNF496, ZNF512B, ZNF516, ZNF536, ZNF541, ZNF567, ZNF573, ZNF582, ZNF607, ZNF609, ZNF623, ZNF638, ZNF655, ZNF70, ZNF706, ZNF709, ZNF721, ZNF771, ZNF775, ZNF783, ZNF791, ZNF827, ZNF883, ZNF90, ZNF91, ZSCAN2, ZSCAN22, ZSWIM8, ZWINT, ZYX

Column: 41598_2018_20287_MOESM5_ESM.xlsx-Supp_4g_Loading_v_Unloading-Gene_Symbol
Caption: each experimental condition compared to baseline, identified large alterations in DNA methylation profiles (Fig. **4A**)  Supplementary File 4 (SM5)
Genes (1200): AARSD1, AASS, ABAT, ABCA3, ABCA4, ABCA9, ABCC12, ABCC9, ABHD17C, ABHD18, ABI1, ABLIM1, ABR, ACSS2, ACTN1, ACYP1, ADAM2, ADAM33, ADAMTS17, ADAMTS9, ADAR, ADD2, ADGRA1, ADGRD1, ADPRH, ADPRHL1, ADSS1, ADTRP, AFG2A, AFMID, AGAP1, AGAP3, AGBL1, AGBL5, AGTPBP1, AGTRAP, AK8, AKNA, AKT1, AKT1S1, AKT3, ALDH3A2, ALDH7A1, ALPL, AMN, AMPD2, AMPD3, ANK1, ANKFN1, ANKH, ANKRD13C, ANKRD34C, ANKRD62, ANKS1B, ANO6, ANOS1, ANXA11, ANXA2, AOAH, APBA2, APOM, ARCN1, ARFGEF3, ARHGAP10, ARHGAP21, ARHGAP22, ARHGAP24, ARHGAP32, ARHGAP39, ARHGEF10, ARHGEF16, ARHGEF26, ARHGEF33, ARHGEF9, ARID1A, ARL11, ARL2BP, ARL4A, ARMC9, ARMH1, ARPC1B, ARRB2, ARRDC2, ART3, ASIC4, ASTN2, ASXL1, ASXL3, ATF3, ATG10, ATG16L1, ATG2A, ATP11A, ATP1A1, ATP1A4, ATP5F1D, ATP5IF1, ATP5PO, ATP6V0A4, ATP6V0D1, ATP8A1, ATXN7, ATXN7L1, AUTS2, AXIN1, BABAM1, BACH2, BAIAP2, BANP, BBS9, BCAR1, BCL2, BEND3, BEST2, BFSP2, BICRA, BIN2, BNIPL, BOD1, BPHL, BRF1, BRPF3, BTBD6, C17orf75, C19orf25, C19orf38, C1QL1, C1orf159, C1orf94, C22orf23, C4B_2, C8B, C8orf34, CA5A, CA7, CACNA1A, CALCOCO1, CALN1, CAMK1G, CAMK4, CAMTA1, CAPN1, CASKIN1, CASP3, CASZ1, CBFA2T2, CBFA2T3, CBX7, CCDC124, CCDC127, CCDC142, CCDC3, CCDC50, CCDC60, CCDC88B, CCHCR1, CCL16, CCND3, CCSER1, CD247, CD46, CDC14A, CDC20, CDC25B, CDCA4, CDH12, CDH18, CDH22, CDH3, CDH4, CDK1, CDK19, CDKAL1, CDKL3, CDKN3, CDR2, CDRT15, CEACAM5, CENPP, CEP112, CEP126, CEP15, CERS2, CFAP44, CFAP52, CFAP54, CFAP74, CFAP77, CFAP92, CFDP1, CGGBP1, CHCHD3, CHD6, CHMP5, CHPF, CHRNA3, CHST2, CHST8, CHSY1, CIC, CIP2A, CLCN3, CLCN7, CLDN23, CLEC17A, CLEC19A, CLEC7A, CLK2, CLOCK, CLSTN2, CNOT6, CNOT7, CNTLN, CNTN3, CNTNAP2, COBL, COCH, COG2, COL4A1, COL9A2, COMMD3, COMMD9, COQ3, CORO1A, CORO6, CPAMD8, CPNE8, CPQ, CPT1A, CPXM2, CPZ, CRACR2A, CRAMP1, CREBRF, CRHR1, CRHR2, CRPPA, CRX, CRYBB2, CRYL1, CS, CSMD1, CSNK2B, CTBP2, CTDP1, CTNNA2, CTNNAL1, CUL4A, CXXC5, CYB5A, CYP26C1, CYTH1, DAGLB, DBF4B, DBI, DCAF10, DCAF15, DCAKD, DCUN1D1, DDO, DDX39A, DDX39B, DDX54, DDX6, DDX60L, DENND2D, DEPDC5, DGKG, DHODH, DHRS4L2, DHX57, DIP2B, DIP2C, DISP3, DLG2, DLG4, DLGAP2, DMRT3, DMRTA2, DNAAF9, DNAH8, DNAJB6, DNAJC18, DNM2, DNMT3A, DNMT3B, DOCK10, DPEP3, DPH1, DPH5, DPH6, DPP4, DPYS, DPYSL2, DRC8, DRD2, DTNA, DTNB, DUOX2, DYNLRB1, DYRK4, ECEL1, EDAR, EDIL3, EFCAB10, EFNA5, EGFLAM, EGR1, EI24, EIF3B, EIF3M, EIPR1, ELAPOR2, ELMO1, ELP5, EMG1, EMP3, ENTPD7, EPHA5, EPHA6, EPN2, EPS8, ESR1, ESYT2, ETF1, ETS2, ETV3, EVPL, EXOC4, EXOSC2, EYA3, FA2H, FAAP20, FADS2, FAM110B, FAM117B, FAM124B, FAM151B, FAM161B, FAM168A, FAM20C, FAM219A, FAM228A, FAM3B, FAM3D, FAM47A, FAM53A, FAM86B2, FANCI, FARS2, FASLG, FASTKD4, FAT3, FAT4, FBLN2, FBN1, FBXO5, FBXW8, FCHO2, FDFT1, FERMT3, FGF14, FGF18, FGF2, FGF23, FGF4, FGF5, FHIT, FJX1, FKBP10, FKBPL, FMN2, FMNL1, FN3KRP, FNDC3A, FNDC3B, FOXH1, FOXN3, FPR3, FREM2, FSCN2, FSTL1, FUT8, FXYD6, FXYD6-FXYD2, GAB2, GABBR2, GABRA5, GABRB3, GABRG3, GAL, GALNTL6, GAS7, GBE1, GFM2, GGA1, GGTLC1, GJA4, GK, GLI2, GLOD4, GMDS, GNAI2, GNB1, GNG12, GPC1, GPD2, GPN1, GPR143, GPR3, GPR37, GPR37L1, GPR84, GPS1, GRAMD1C, GRAP2, GRID1, GRIK2, GRM1, GSE1, GSG1L, GUSB, H2AC17, HARS2, HCFC1, HDAC4, HDHD2, HDHD5, HECTD1, HECTD4, HERC4, HFM1, HIF1AN, HIPK2, HIPK4, HJV, HK1, HK3, HLF, HMGB4, HMGN2, HMHB1, HOXB1, HOXB3, HOXB4, HOXC10, HOXC13, HPCAL1, HPF1, HPSE, HRC, HSF2BP, HSPA1B, HSPB6, HSPD1, HTR1E, IFFO1, IFT54, IGBP1, IGF2BP1, IGF2BP2, IGSF9B, IKZF1, IL10RA, IL19, IL5RA, IL6R, ILDR2, IMMP1L, IMPACT, INPP5A, INSL5, INTS10, INTS15, IPO8, IQGAP2, IQSEC1, IRF4, IRF7, ISG15, ISG20, ITCH, ITGA11, ITGA5, ITGAE, ITIH1, JAG2, JOSD2, KBTBD11, KBTBD3, KCNF1, KCNG2, KCNH1, KCNK1, KCNK15, KCNMA1, KCNN2, KCNN3, KCNQ1, KCNQ4, KCNV2, KCTD1, KCTD10, KHDRBS3, KIF17, KIF1A, KIF5C, KIF6, KIFC1, KIFC3, KIRREL2, KLB, KLC1, KLC2, KLF14, KLF8, KLHDC7A, KLK5, KLRC2, KMT2B, KMT2C, KPNA4, KRT34, KRT73, KRTCAP2, L1CAM, LAMP2, LAP3, LARS2, LCE3E, LDHB, LDLRAD3, LDLRAD4, LEUTX, LGALS14, LHFPL2, LHX3, LILRB1, LIMS2, LINGO2, LINGO3, LMTK2, LOXL4, LPAR4, LPAR5, LRAT, LRIG1, LRMDA, LRRC27, LRRK1, LRRTM4, LSM4, LSM7, LSR, LSS, LTB, LUC7L, MAD1L1, MADCAM1, MAEA, MAFA, MAFK, MAGI1, MAML1, MAML3, MAN2B1, MAP1B, MAP3K11, MAP3K20, MAP3K7, MAP3K9, MAP7, MAPK14, MAPKAP1, MAPKAPK3, MAPKBP1, MARCO, MARVELD3, MATCAP1, MAVS, MAZ, MBD1, MBOAT1, MBOAT2, MCC, MCCC2, MCF2L, MCFD2, MCMDC2, MDM2, MED27, MED28, MEGF11, MEGF6, MEIS2, MELK, MEST, METTL4, MGME1, MGST2, MICAL3, MID1, MKRN3, MLANA, MMS22L, MN1, MOB3A, MOGS, MPC1L, MPHOSPH10, MPP1, MPRIP, MRAP2, MRAS, MRGPRF, MRPL49, MRPS27, MSANTD1, MSANTD3, MTA1, MTCL1, MTCL2, MTFR1L, MTIF2, MTM1, MTMR4, MUC22, MUC4, MXD1, MYCBPAP, MYH14, MYLK, MYLK2, MYO10, MYO16, MYO18B, MYOC, MYOZ3, MYPN, MYRIP, NAALADL1, NARS1, NAV2, NAXD, NCAPG2, NCOA6, NCOR2, NDE1, NDEL1, NDFIP1, NDRG4, NDUFB8, NDUFS3, NEFH, NELFB, NELL2, NET1, NEXN, NHSL2, NIN, NKAPD1, NKX2-2, NLGN1, NME2, NME9, NMNAT2, NMU, NOCT, NOL4L, NOS1, NOS3, NOTCH2, NOX5, NPC1, NPLOC4, NPTXR, NR2F1, NR2F2, NR4A1, NRAP, NRG1, NRP1, NRXN3, NSD3, NSMAF, NTPCR, NUP205, NUP88, NUP93, NXN, NXPH1, NXPH3, OAT, OCLN, ODF2, OGFOD3, OLFM1, OLFM3, OPCML, OR14J1, OR2S2, OR6T1, OR9G4, OSBPL1A, OTULIN, OTULINL, OXSM, PA2G4, PABIR2, PABPN1, PAIP1, PAIP2B, PALB2, PALD1, PALLD, PALM, PALS1, PANK4, PANX1, PANX3, PAQR5, PAQR9, PARD3, PARK7, PARP1, PARP4, PARP8, PARVB, PATJ, PCDHA5, PCDHB6, PDE11A, PDE9A, PDZD2, PDZK1, PECAM1, PFDN6, PGGHG, PGP, PHC2, PHF19, PHGDH, PHLPP1, PHYKPL, PIGS, PIK3IP1, PIP4K2C, PITPNM2, PIWIL4, PJA2, PLA2G2E, PLCG2, PLD6, PLEC, PLEKHA3, PLEKHA7, PLEKHG4, PLEKHG5, PLEKHM1, PLET1, PLK1, PLOD2, PLXNB2, PLXND1, PNKD, POLE2, POLL, POLM, POLR1A, POM121C, POU3F3, PPARA, PPARG, PPFIA1, PPFIA3, PPFIBP2, PPIL4, PPIP5K2, PPL, PPP1CC, PPP1R14B, PPP2CB, PPP2R2D, PPP2R5C, PPP6R3, PPT2, PRAMEF4, PRDM12, PRDM16, PRDM2, PRDX3, PRKAR2B, PRKCA, PRKCE, PRKG1, PRMT2, PRR14, PRR20C, PRR7, PRRC2A, PRRG4, PRRT1, PRRX1, PRSS23, PRSS48, PRSS55, PSD3, PSMD12, PSMD13, PSMD4, PSMD9, PTCH2, PTDSS1, PTK2, PTOV1, PTPN14, PTPN2, PTPN7, PTPRB, PTPRM, PTPRN2, PYGB, QPRT, QTGAL, RAB11FIP2, RAB1B, RAB26, RAB5B, RABEP1, RABGAP1, RABGGTB, RABL3, RAD17, RAD52, RALBP1, RALYL, RANGAP1, RAPGEF4, RAPGEFL1, RASA3, RASD1, RASSF5, RBFOX1, RBFOX3, RBM20, RBM24, RBM47, RBM4B, RBMS1, RBP1, RCAN1, RCC2, RDH12, RELCH, RERE, RERG, RETSAT, RFC3, RGMB, RHBDD1, RHOD, RHOT2, RIMBP2, RIMKLB, RIMS1, RIOK2, RIPOR3, RMP64, RNASE6, RNF126, RNF130, RNF213, RNF216, RNF217, RNF25, ROCK1, ROCK2, ROR2, RORA, RPL27A, RPL35A, RPL4, RPRD1B, RPS24, RPS6KA2, RPUSD4, RRAGC, RREB1, RSPO3, RTCA, RTF2, RTN1, RUBCN, RUNX1T1, RUNX3, RUVBL1, RYR1, S100Z, SACK1D, SAMD12, SAR1A, SASS6, SATB2, SAXO1, SCFD1, SCUBE1, SDCCAG8, SEC14L1, SEC22C, SEC23B, SEC61A2, SELP, SEMA3F, SEMA4B, SEMA4D, SEMA5A, SENP1, SEPSECS, SERBP1, SERGEF, SERINC4, SERPINB9, SESN3, SETD3, SEZ6L2, SFR1, SGTA, SH2D3C, SH3GLB2, SH3PXD2A, SH3TC1, SHANK2, SHROOM1, SIGLECL1, SIM2, SIRAL2, SIRT3, SIVA1, SKI, SLC16A2, SLC1A6, SLC24A1, SLC25A20, SLC25A21, SLC25A25, SLC25A37, SLC25A4, SLC26A7, SLC27A1, SLC35H1, SLC36A1, SLC45A4, SLC49A4, SLC5A11, SLC67A1, SLC6A20, SLC8A2, SLC8B1, SLC9A1, SMAD2, SMAP1, SMARCAD1, SMC1B, SNAP91, SNRK, SNRNP200, SNRNP27, SNRNP48, SNTG1, SNX27, SNX33, SOFU1, SORCS2, SOX6, SPATA16, SPATA24, SPG7, SPHKAP, SPIRE1, SPOCK1, SPTBN4, SRC, SRPRB, SSR3, ST3GAL3, ST8SIA2, STAG1, STARD13, STEAP1B, STIM1, STK32B, STK38, STK38L, STN1, STRN4, STUM, STX11, STXBP6, SUGCT, SULT4A1, SULT6B1, SUMO1, SUSD1, SYBU, SYNC, SYNDIG1, SYNGAP1, SYT12, SZT2, TAB1, TAB3, TACC2, TAF15, TAF6L, TANC1, TANC2, TAP2, TAPBP, TAPBPL, TBC1D12, TBC1D2B, TBC1D9, TBCB, TBL2, TBX2, TBX4, TCEAL5, TCF25, TCHP, TCP11L2, TEF, TELO2, TENM4, TERT, TET2, TEX101, TEX15, TEX38, THBS2, THRSP, THSD1, TKT, TLE2, TLR9, TM7SF3, TM9SF2, TM9SF4, TMC3, TMCO4, TMCO5A, TMEM132D, TMEM134, TMEM163, TMEM170A, TMEM181, TMEM184B, TMEM200A, TMEM62, TMEM63A, TMEM94, TNNT1, TNRC18, TNRC6B, TNRC6C, TNXB, TOMM6, TP73, TPP2, TPSD1, TRAK1, TRAP1, TRDMT1, TREX2, TRIM14, TRIM26, TRIM35, TRIML2, TRPM8, TSEN15, TSNARE1, TSPAN18, TSPAN19, TSPYL2, TTC12, TTC13, TTC22, TTC38, TTC6, TTI2, TTLL11, TTLL3, TTLL7, TTYH1, TUB, TUBB6, TUBGCP3, TUG1, TULP1, TVP23C, TYRO3, TYW1, UBC, UBE2F, UBE2V2, UBE4A, UBP1, UBR2, UBR5, UBXN8, UCK2, UFL1, UGCG, UGT1A6, UIMC1, ULK1, UNC45A, UNC5A, UNC5D, UNC79, UPF3B, UPP1, UQCC2, URAD, UROC1, USP40, UST, UVRAG, UVSSA, VAPB, VASH1, VCX3A, VDAC2, VEZT, VGLL4, VIPR2, VPS26B, VPS4B, VSTM1, VWF, WARS1, WDR37, WDR46, WDR75, WDR76, WDR86, WDR90, WIPF1, WIPI2, WNT4, WRNIP1, WSCD1, WSCD2, WTIP, WWC3, WWP2, WWTR1, XPNPEP3, XRRA1, XXYLT1, YIPF2, YRDC, YTHDF3, ZBTB16, ZBTB20, ZBTB35, ZC3H11D, ZC3H4, ZC3H6, ZDHHC12, ZDHHC23, ZFP30, ZFP62, ZFPM1, ZFPM2, ZKSCAN1, ZMYM1, ZNF114, ZNF143, ZNF169, ZNF205, ZNF219, ZNF254, ZNF275, ZNF276, ZNF296, ZNF337, ZNF383, ZNF445, ZNF562, ZNF658, ZNF677, ZNF71, ZNF711, ZNF776, ZNF780A, ZNF804B, ZNF821, ZNHIT6, ZSCAN30, ZWINT
